Paper: PMC8847558
Source: Rummagene, which extracts columns of genes from supplementary tables. Genes are given as human symbols even where the study used another organism, and not in the table's order.

Column: 41420_2022_855_MOESM1_ESM.docx-1-Gene_name
Caption: RNA-seq analysis on day 6. The hierarchical and principal component analyses and heatmap (Fig. **S1A–C**)  Supplemental Material
Genes (33): IFT80 KIF17 DNAH1 HYDIN DNAI1 RSPH4A IFT81 RSPH9 FOXJ1 KIF24 KIF19 ODAD1 DNAH7 IFT172 RFX2 ODAD3 DNAJB13 CCNO CCDC39 TUBA1A KIF27 RFX3 IFT140 RSPH1 DNAH5 RSPH3 DNAH10 DNAH9 DNAH11 DNAI2 CCDC40 DNAH6 IFT122

Column: 41420_2022_855_MOESM1_ESM.docx-4-Gene
Caption: RNA-seq analysis on day 6. The hierarchical and principal component analyses and heatmap (Fig. **S1A–C**)  Supplemental Material
Genes (20): CMPK2 CXCL10 CXCL9 IFITM1 EPSTI1 MX2 MX1 ISG15 IFI6 IFI44L ZBP1 IFI27 XAF1 RSAD2 SAMHD1 IFIT3 BST2 IFIT1 CCL5 CXCL11
